Paper: PMC4744715 (part 1 of 3)
Source: Rummagene, which extracts columns of genes from supplementary tables. Genes are given as human symbols even where the study used another organism, and not in the table's order.

Column: IJC-137-2296-s012.xlsx-miRNAs_Target_Gene_list-Unnamed_3
Caption: Supporting Information Table S3  Click here for additional data file
Genes (2457): SERF1B, NRXN3, PLD2, AZI2, MED29, SPATA6L, TSC22D3, SLC45A2, ABHD13, ANGPT2, BCL2L11, CLK4, ISM1, ASF1A, RPE65, PHLDA1, GTPBP4, PNN, RDX, KCNT2, PCDH20, DYRK2, PAK1, PSG9, ZDHHC11, GZF1, APOBEC4, MKRN1, DNAJB9, WRNIP1, ZNF474, ADAM10, BTBD6, FCHO2, KRTAP1-3, RAP1B, CDCA7, P2RY14, E2F5, KATNBL1, BUB1, UBL3, MTRFR, XPR1, CRTAP, DCAF5, TRIM5, ERAS, TTC6, GOLGA8G, PYCR2, YWHAG, IRF9, CLGN, MATCAP2, MPZL2, ENAM, ST7L, PRRG4, TRDN, WDR37, TMED7, REXO1, NR2C1, NPM1, SMARCD2, G3BP2, PBK, EPG5, SLC6A17, PLS1, GOLM2, GSS, RPAP2, BCAT2, GIMAP4, MRPL47, PDZRN4, PRUNE1, AGTR2, DCUN1D1, DSC2, ZNF492, SEMA3C, PDGFC, PNLIPRP3, P2RY13, ERBB3, UGP2, FOXP2, ATP5MJ, PLCL1, AICDA, HAUS5, SPMIP6, CCNJ, KLF6, LGR4, LMO2, ARHGAP30, KNSTRN, SCARA5, C9orf40, NR2E1, TAOK2, RUNX2, LTAP1, SGCE, EOMES, MBTPS2, GIMAP5, AIFM1, ADGRG6, SCIMP, GCFC2, PRIMPOL, MLH1, FMN2, ABCC5, GOLGA4, TSTD2, PITPNA, HNRNPUL2, MTF2, MTHFD1L, CRB1, MYLIP, TOX, PGRMC1, SNX18, PRDM13, PCDHA12, BZW1, OTX1, GLIS3, ZKSCAN3, ATP6V1G2, STRN3, GSKIP, EPCAM, PTGER4, RB1CC1, FOXJ2, HELLS, BHMT, SFT2D1, PHF3, ARK2N, RPS6KA3, RAB11FIP5, PPARG, PKN2, CR1, ZNF507, SAXO1, HS2ST1, DGKG, TLE1, MRC2, KERA, B3GALT2, MYL12B, TRAF4, PDE1A, USP45, CRYAB, SLC39A6, RBL2, NHLRC3, CEP135, ANKRD55, CTSA, SLC66A3, CUX2, APP, NIPBL, ZNG1E, TMEM217, TMCC3, FANCD2, TMEM140, RBBP7, ARHGAP18, GMPS, ZNF280D, RET, PDIA3, MINK1, HECTD1, MARK1, MAP3K12, TMUB2, RGS20, PDS5B, NIPAL4, CHL1, JHY, GUCA1C, PIGM, DST, SESN3, MYCN, SLC1A6, LRRC10, MMP10, PCTP, PPP1R37, AIDA, NECAB3, PAPOLG, BCL11A, ATRX, PFN2, DENND6A, ADAM9, KIF26B, ANXA3, MTURN, CCNE2, TCF7L2, TFAP2E, TMEM185A, FAM9C, TUSC3, ZNF318, MYCT1, ATP7B, IRAK4, C9orf85, PLBD1, MS4A4A, TRIP11, GPM6A, DLD, UBE2W, PKD2, CRHBP, TRIM68, RAB7A, CAPN2, NKX2-4, NAA16, SNN, RGS3, ZNF410, MRPL17, ABCG2, NAGK, FBXL17, SCLT1, GLUL, BRF2, TAGLN2, MKRN2, TSHZ3, CCT6A, UNC5D, ADAMTSL1, RND3, RPL37A, ERCC4, CDC14A, KMT5B, GRIN3A, BLTP1, ZNF24, AP1AR, DPY30, RGL2, CYP26B1, PPFIBP2, CHN2, CUL4B, SOS1, NAPEPLD, PPM1D, CMTM1, ACOT11, NAALADL2, PAPOLB, ING3, UPF2, TYW2, GAP43, RAPGEF2, RFLNA, TBC1D7, PCDHA9, RBKS, ARHGEF7, USP32, AJAP1, HACL1, CETN3, RANBP9, RIT1, SCUBE2, WDR27, SKA2, EZHIP, RAB23, ZNF77, SYNJ1, TMEM132A, SLC25A26, WIPI1, SAMD12, EVI5, UBE2E1, CASQ2, GPR158, NPFF, PTHLH, HMGA2, EMC6, GON4L, CPEB2, CLEC2B, VSTM4, C2CD4A, AHR, ADRB2, MCCD1, MTFMT, UBE2QL1, ATP8B1, NPC1, RBM44, STRIP2, ALCAM, TSEN34, YPEL4, PRRX1, IGFL3, AFG2B, TBC1D8, PRR16, ATP9B, FAM135A, REV3L, SDCCAG8, DHRSX, PUS10, ATP6V1H, CEACAM8, ASPH, GREB1L, CNRIP1, PCNP, CAMTA1, EDNRA, TARDBP, TMF1, NEUROD6, SNAPC1, PRRG1, MARF1, ZDHHC5, EVPLL, TMEM87A, TWIST1, PRKCI, CEP250, CFDP1, PHC3, ZNF605, IL17RB, MPP1, ST6GALNAC5, MYO19, KIN, FUCA2, ZNFX1, SNAP47, MAP3K14, TMEM143, ELOVL4, NHLRC1, ZNF544, NARF, BTLA, ANKRD44, MAN2A1, MCTP2, PBX3, THUMPD1, GPNMB, RNF10, HEXA, PTPRK, NPHP3, CLDN11, ZNRF2, FNBP4, SCN2A, RNF103, PDIK1L, SLC16A14, SHOX2, NOL8, MAP3K1, PGK1, GID4, FAM86B2, FBXO48, PREB, SAT1, DOCK4, SSX2IP, ATXN7L1, BRMS1L, TIMM17A, FLI1, CACNA2D3, PPP6C, LGI2, SPOPL, SRSF3, MAGI1, CHURC1, P3H3, MSL1, LY6E, SENP6, UBE3C, FHL2, CDKL4, TLCD3A, CDCA2, PLAC1, ZBTB37, MAP2K4, SGK3, CXCL8, LRRC1, USP16, GTF3C4, FGF9, OPA1, TRPC5, C21orf91, SIK3, ARRDC3, COG5, FOXP1, DNAJC8, DNAJC27, ATP5MC3, IDH3B, GALNT3, PTPRD, DTNA, PAPSS2, PRDM5, PIK3C2A, NEFM, NF1, C2CD4C, HES6, ERCC5, HSPA9, HNRNPC, CPOX, UBXN4, SPATA18, VASH2, NEFH, TEF, ZNF501, ANP32E, PCDH15, CDC23, KIAA0825, TSEN2, SCRG1, NSF, VPS4B, ISM2, IFT88, FAM13B, RSRC1, SPACA4, TXNDC8, PLCB1, POC1A, PDHB, ZNF98, CETN1, SCHIP1, NMI, ATP13A4, RNF38, KCNN2, ATP2A2, YPEL5, TRIM36, MDM4, FCRL5, EPB41L4B, MBNL3, CTHRC1, ARL4D, ABCG4, KDM8, GALK2, GULP1, DPY19L3, EDEM1, P2RY10, RBM10, C1orf94, EFR3A, DNAJC13, TRHDE, DPP10, SRCIN1, MAP1B, COX20, TPPP, SLC6A15, TNRC6A, HMGCLL1, SERP1, HOXB13, PLGLB2, TCTN1, H2AZ2, LMAN1, BSDC1, RABEP1, SS18L1, ZNF41, ATP6V1B2, SAFB2, NTRK3, CAND1, STX2, STAM, BNIP2, LMNTD1, PHTF2, ANKRD29, BCL6B, ABRA, MIGA1, CEP164, AP4E1, TMTC2, EPHA5, CDH19, ELL, CNTNAP4, CLDN1, CIPC, AMBN, C9orf72, ZNF800, SLC6A13, DNAJB12, SLC12A5, EXPH5, RACGAP1, MAGEH1, RMC1, TFEC, PER2, GPBP1, RABGAP1, CRNKL1, GMCL2, TSLP, SOX2, SLC25A16, HDAC9, SLC6A14, FBXO33, CIC, PPP2R1B, TRPC6, CCDC7, TTC39C, LAP3, PCDHA1, ARFGEF3, SI, ARL4C, RPS27A, RNF4, ILDR1, PGBD2, ZFYVE26, TOB1, PPP1R3A, DDX43, GIPC2, CISD1, SLC39A9, MLLT6, IPO7, PXK, CHRM5, COQ9, RTN1, PFKP, CPS1, COL4A6, COL22A1, FASLG, MDC1, MRPL2, INSIG1, LRPPRC, POTEA, SNX13, MAT2B, ENOX1, ZFP36L1, TMEM62, ITGAV, ASB14, HS3ST5, RIF1, SASH1, MTCH2, HOXB8, CCSAP, SDR16C5, ZFP90, RFFL, PHF12, HPGD, PRELID3B, TMEM232, VPS50, IL23R, LEF1, TAGAP, IL36B, ERC2, TNFRSF1A, PTPRO, AFDN, MLLT10, PGBD5, KMO, MRPL11, MACIR, RMDN1, PPIL6, PPP1R1C, RNF187, JRKL, ZSCAN12, MASP1, WBP2, MOCS2, LRRC38, BASP1, SEC24D, GDE1, CFAP91, TEX2, MBD2, IDH1, SAMD8, PIK3R1, CMTR2, PTPRQ, CNOT3, YWHAQ, CCDC186, SLC37A3, PAPOLA, HCN2, MTF1, PITPNC1, GPALPP1, CDH10, THAP2, TBC1D4, CAPN7, PDE12, CILP, CXCL1, DAB2IP, RPS20, CIB2, CRIM1, NOTCH2, PIK3CA, TIAM1, SERF1A, C11orf24, LMOD3, MYLK, PLK2, PUS7L, C18orf32, TMEM50B, CALD1, ACAN, ALKAL2, KDM2A, EEA1, CMKLR2, CORO2B, ZBED8, RAP2A, S1PR1, SNX4, DCAF12, PMEPA1, RAD51B, PIK3C3, TRIB1, CNOT6L, SETBP1, PAM, DOCK8, NBEAL1, ANAPC15, CYTIP, TMEM135, ELP2, TRPM6, NUMA1, PLK4, PEX5, AADACL3, KDM7A, DRC8, EBAG9, ANKRD46, CD1D, POGLUT1, GPR12, PRY, ZNF385D, TMEM74, ZNF711, RAB27A, COPS8, SLC52A1, ZFP82, NLK, LYRM1, ARFGEF1, RGS9BP, CAMK2A, PLXDC2, BCL10, ATF6B, PIP4K2A, PPP1R12A, AHNAK, ITM2B, SLC35A5, DMTF1, CHTOP, RFX3, STX17, CES5A, ANAPC13, KCTD2, YAF2, ZNF90, SEMA4F, TBC1D15, JPT1, PGM2, ZBTB43, JAKMIP1, TSSK1B, PAXIP1, CFLAR, LARP1B, EDN3, TDG, LRRIQ1, TMEM167B, PHRF1, ZNF431, RTN4RL1, TM2D3, DYRK4, FCMR, FOXL1, IRF2, VEZT, FAM110B, MAPK9, PCDHAC1, ZCCHC8, DIPK2A, CCNA1, ZNF804A, LAMC2, SLMAP, MED28, TNFAIP1, TRIP13, TXNIP, ZNF462, MOB3A, PCGF5, NRF1, PSMD14, RPE, CPEB4, MIP, LAMA3, LY6H, PPP3CB, AEBP2, UBR3, CEP76, MRPL43, RPS15A, CSGALNACT1, FAHD1, FANCM, IBTK, NEUROD1, ADM, KIAA0586, DOCK9, CPNE1, EGLN1, MCM10, ME1, ADAMTS1, GRHL2, SPICE1, DIAPH2, ADI1, CCDC30, ZNF239, SUSD1, GRIA4, SLC25A32, GLYR1, UNC80, SFI1, PCMTD2, PIBF1, CLEC5A, BUD23, ZCCHC2, CRTC2, MYBL1, USP42, KCNJ8, MOSMO, ST8SIA5, PTPN21, CRTAC1, LIG4, GPN3, TRIO, SEPTIN7, POLK, PCDH7, SMIM43, GLUD1, NIBAN1, CPSF7, RBM46, VPS26C, PLAC8, SLTM, FCGR2B, SNX6, SHCBP1, NUP37, EDNRB, KIF1B, TANC2, CENPO, MKNK2, CHST7, CLEC3A, WWP2, RHPN2, FIGNL1, SHC4, TIPARP, GOLGA8F, SMIM11, DR1, GRM1, BTN3A1, SBDS, ADAM23, ALDOB, TM4SF20, TBC1D30, ZNF260, KLHDC10, WSB1, KLRF1, FMR1, APPBP2, TMSB15B, SYTL4, TFG, ACTL6A, SPATA1, LSS, ZNF292, IGDCC3, CD3G, COL11A1, MORC3, SOWAHC, ELAVL2, PALM3, RSBN1, LILRA1, XPO1, SYNPO2, ANKIB1, TGM2, DDX3X, CDK1, C6orf15, SMAD6, COMMD3, CCNC, STK17B, DUSP5, EXOC3, PBOV1, RPL30, SH3BP5, SCD5, PPP2R3A, VEGFB, DMRTC1, CD24, VCAN, PAX3, ZC3H11A, ANO6, HFE, YTHDF1, ING2, MFN1, MYO1B, FBXO39, ACTN2, DPYS, AGGF1, SGIP1, SDHAF3, ATP5PB, GLA, TGFBR2, NPC2, ZNF473, SEC24A, SLC14A1, SEPHS2, DAAM1, KMT5C, PLS3, NEUROD4, TMEM64, SPCS3, TRAPPC2, NR4A3, RAB3GAP1, HAUS8, SPIN4, PALMD, SNX21, HAUS2, UQCC4, FAM20C, CBLN4, CXXC5, ASB5, ZNF638, PLEKHG3, DMP1, MEI1, PTPN22, RPS6KA5, IGSF5, GABRR1, TIA1, FAM133B, CEP97, FAU, RAB34, PCDH11X, SYN2, LIX1L, H2BC3, DMRT2, ZNF597, TANC1, ZC3H12A, TMEM242, APPL1, SUDS3, ACADM, CLASP2, CCDC144A, THAP6, BTG2, ARHGEF17, CAMK2N1, PDCD4, OSGEPL1, LRRC4, KLK12, RCC1, SPINK5, AK2, MUC7, YTHDF3, PIGA, PPP4R3B, OAZ3, GNPDA2, KATNIP, CCDC152, PBRM1, NCOA7, PLCL2, SLC35F5, PPARGC1A, PAK5, NKAPD1, KAT2B, MIMS2, INTS8, RALYL, SMAP1, TGFBR3, CNTNAP3B, TNFRSF13B, QSER1, NEK9, L3MBTL3, ASPN, PANK2, SUV39H1, KMT2A, DNM2, SLC17A6, ASAP1, RAB10, OTUD4, CPLANE1, MTUS2, SYNE2, ANKDD1A, DPF3, UGT8, SAMSN1, KIT, CTTNBP2, DCTN5, LRP8, USP44, BTG1, GLRA1, FAM219B, NRCAM, SLC35D3, LAMP5, H2BC5, NUBPL, OMA1, SHPRH, MIA3, UCHL5, UTS2B, PLEKHB2, GPBP1L1, EPHA4, ARRDC4, UFD1, HSP90AA1, VDR, PHF11, FIP1L1, MAST3, SPOCK2, CARF, CSMD2, EIF2B3, SEC16B, LYSMD3, KLF2, LRGUK, CCDC15, ZFC3H1, STEAP4, STEAP2, RGS7BP, SKP1, LRIG1, AJUBA, ZNF799, CCAR1, SLC38A2, CLIP4, ESRP1, NR2E3, RANBP6, NFIL3, PDPN, CSMD3, BMPR1A, ALG6, LIPG, KLHL32, NRK, WDR5B, C3orf18, GTF2I, C4orf33, FEZ2, HECTD2, JAK1, ZBTB33, EXOSC3, RETREG3, MAB21L1, MYCBP2, SYT1, SNCAIP, DESI2, TPM4, ZNF350, OPN5, LHX6, DCAF4L1, OSGIN2, FIGN, SEC23IP, ATP10B, PHAX, MALT1, ATOSA, TCFL5, PLEKHG1, ARHGAP11B, RFK, NACA, IRF2BP2, GARIN1A, AKAP9, SUZ12, CD2AP, RYBP, PALS1, NUP43, MTMR7, GABPA, MED12L, KLB, CDC27, FARP1, TIPRL, CDK5RAP1, ZBTB8B, TET1, NOL4, PPP1R12C, CPA3, BOC, CIBAR1, PAF1, RBM41, MAP10, GABRE, LRRC8D, ZNF716, RGSL1, SIRT1, PCDHA7, EIF4E, TWF1, HP1BP3, JOSD1, ATP2B4, SERPINH1, SVIP, ITSN2, SLC37A1, SLC15A2, CEP41, RNASEL, EDRF1, EEIG2, SUN1, ENPP3, PRIM1, ZNF385A, PURA, TMEM220, EPHB1, TRAPPC14, RBM27, CDK5R1, NUP205, UBE2G1, MAGEC2, KRT4, XG, TRIM7, SEC23A, ZFPM2, FNDC7, TMC8, MOAP1, ACADL, KLHDC9, SYN3, AIG1, PLEKHA3, BAGE, IFNAR2, CHM, FOXL2, TESK1, SUCO, MPP7, PCDHB3, BCL6, FBXL4, ANKRD40, PYGL, PCDHAC2, AKTIP, ITGA5, SOX11, PHOX2B, BAALC, CUTC, RNF141, CNKSR2, RBL1, CCDC66, HS3ST2, ARHGEF10, SLX4, ERGIC2, TNPO1, RAD51AP1, DSEL, NKX2-3, BEST3, RPP30, RCL1, USP28, THSD7B, VPS36, GGNBP2, TMSB4Y, EMILIN1, CIAO2A, EGFR, PBLD, CLCC1, EGR1, TMEM86A, GBP2, QKI, TMT1A, PCMTD1, KCTD14, BTAF1, RMND5A, CYB5R1, ADAMTSL3, DENND3, GGTA1, CEP128, NR1H4, IFIT2, SLC24A1, TGIF1, RAD18, FHIP2A, GPD2, DDIAS, CREBRF, PLSCR4, RBM7, PDGFD, PRTFDC1, IQGAP2, ZNF721, WNK1, HMGB1, MYB, MPHOSPH9, BAZ2B, RAB11A, LDB3, TRUB1, TFAP4, SCUBE3, TIMP3, SLITRK5, PPP1R3C, HS3ST4, GOLGA1, COL12A1, RAD23B, CNDP1, GATAD1, SLC49A4, TSHR, BPY2, NOVA1, ACTBL2, SLC4A10, PTEN, NECAP1, CYP27C1, OGG1, VSX1, NPAS3, SENP1, FAM120A, SYCP1, KMT2E, TMEM91, PXDNL, DAZAP2, ZFYVE21, SEMA3D, ZBTB9, SYNC, CCR9, COL19A1, MEGF11, AXDND1, RCOR3, MFSD1, ZIM3, PIP5K1B, DCUN1D4, DEUP1, CCDC89, RNF180, ZNF207, MTCP1, RRP36, VWA3B, MS4A14, MATN2, PSMD5, FXR1, KBTBD3, PRDM2, FAM171B, HIPK3, KIFBP, SMAD7, DLAT, FZD6, PWWP3B, MAGI2, PARP9, MAP1LC3B, CXCL5, ENDOD1, AIMP1, NELFE, LRRFIP1, F2RL2, DACT1, LATS2, MAPRE2, TRIM6, ARPP21, RBMS3, ATRNL1, NPTN, PRMT6, JPH2, ZDHHC2, RFX7, ZNF664, NOCT, POLQ, CCDC150, ZNF281, NSG1, ARL4A, RRN3, ABCE1, PRPS2, PCDHA10, HPS5, GLO1, CNGB1, MED19, CAPZA1, UBR5, FAM177A1, DNAJC3, ZNF17, PLPPR4, MCL1, MMP24, SLAIN2, DNAJC9, PLA2G3, GPATCH2L, SKIDA1, GALNT17, GPR37, RGL1, ARL13B, TENT4A, RNFT1, FKBP14, SNX9, ACTR10, CCNG1, FDXACB1, SYT14, CD44, IBSP, ARMH3, IKZF1, H2AJ, RAB8B, MYT1L, TCEAL2, GPCPD1, CDK15, HABP4, NCOA6, GSTM3, PKDCC, GTF2A2, ZBTB47, CTSS, CDON, ITPRID1, SCN1A, TRIM44, P2RX7, TRIM33, H3-3A, ZEB1, TNFSF10, DYNLT5, TBC1D8B, PARPBP, FYCO1, CLEC4D, EIF2B2, AKAP5, ZKSCAN1, MYNN, PDZD2, TMED5, LHFPL2, TMPRSS11B, SLC5A12, TCAIM, KDM6A, TMEM128, ZNF287, ITGA6, ITPR1, MEIS1, DSCAML1, FNDC3A, CUX1, ACSBG2, DNAAF1, CILK1, AVEN, RIC8B, CAB39, VLDLR, PAIP1, PDP1, HOXC9, NHSL3, ZBTB5, SLC2A2, MFHAS1, PELI1, SMNDC1, FDX2, MAST2, CADM2, TACC2, DNAJC30, EPS8, PRSS35, UNK, ZDHHC8, SIRAL2, SRSF1, ACVR1B, ATAD2, PRELID2, FGD5, RASGRF2, WNT5A, DORIP1, DCC, PPP3R1, MPP4, UHRF2, RTL4, CCNJL, OCRL, PRDM10, HNF1B, SNX14, DNAJA4, CBFB, RSRC2, LTA4H, VPS35, MSTN, UVRAG, PIKFYVE, NSMAF, PLEKHA8, MCU, HSD17B11, ARL8B, GPR34, PCDHA6, ATP6V0B, ROBO1, METAP1, VPS54, CDH17, DZIP1, TMEM100, MTERF4, C3AR1, FYB1, CRACD, MNT, CCDC141, RSBN1L, POLR3C, ERLIN1, SRPRB, ZNF629, FAM24A, BID, CDH7, CCDC102B, SATB1, CT83, LAMP3, SIK1, ITGB3, EPSTI1, TMEM255A, TBC1D20, SLC40A1, ZNF532, MAP7D2, BNIP3L, MFN2, ITGB1, HSBP1, GNB5, DUSP10, POMP, GPC6, LRIT1, FDCSP, DKK3, IFIT1, PRDM8, RELL1, SRSF12, CDK16, ZFHX4, DRAM2, ZNF319, TAF1, SRRT, PPP1R10, APBB1IP, FBXO21, NAV3, PCDHA5, MBLAC2, TXNDC17, GRAMD1B, NFX1, RNH1, ADRB1, MRPL18, SH3BP4, TENM1, KPNA2, POLL, CUL4A, SYPL1, ADSL, GPR85, BACH1, PCDHA8, OLFM3, CRLS1, SYAP1, CD1C, LRCH1, SAR1A, DCAF7, USP54, LRP2, SGMS1, CD69, ABLIM2, FYB2, RABGAP1L, ZBTB18, BRWD1, CD164, DNAJB2, GHITM, NCKAP5, PHLPP2, ZFP1, RP2, TXNRD1, DENND2D, EGR2, CFL2, LCOR, RPL15, GTF3C3, LHFPL3, BCHE, FCRLB, MAP7D3, FGD4, CYLD, KIF5B, COL15A1, ANK2, IL33R, SP100, NEO1, FBXO11, ERAP1, FZD7, FAM181B, APLF, GDAP1, PCDHB13, SYT9, PON2, VPS45, CLDN23, ST13, BTBD8, DENND4B, TMEM260, PSMD11, ST3GAL5, POC1B, MFAP5, DYNC1LI2, VCF2, MTMR3, ARL2BP, SHOX, SEL1L, CDK17, SOX4, ZC2HC1A, NACC2, SGPP1, HEATR1, KRTCAP2, MED17, DNAI7, PCDH11Y, PGAM1, ZBTB7A, OR51E1, FOXN2, RNASE4, FRMD4B, TTC17, YTHDC1, ANKRD50, RGS1, TRPC1, SNX10, CDCA7L, GABPB1, MSANTD3, TBCEL, MRPL46, ADCY3, MIER1, CDKN1C, STXBP1, NT5C1B, OFD1, SOSTDC1, TNKS, LCA5L, RABIF, SPRYD3, RUNX1, TWSG1, DOCK5, TCHHL1, HOXD1, ORC2, MANEA, SLC47A1, SOBP, THSD7A, TMTC4, SETD6, SPATA6, SQSTM1, CUL5, SMARCA1, ADAM28, HLA-DQA2, CMAS, PPIP5K2, MMS22L, KLHL22, ABCA10, OTUD1, CCDC73, ADAMTSL5, ELOA, ZNF697, TFAP2D, PCDHA3, ACSM2B, PTTG1IP, GFPT2, MYO18A, DLST, ROBO2, XYLT2, ATF6, ZNF362, ENPP5, LONP2, SPRR2B, STARD13, PLP1, PCDH9, CD276, ZDHHC15, ZSCAN5B, UBE2B, LIMA1, PLEKHS1, DNAJA2, RBM4, SLK, GCNT3, WHAMM, B3GALNT1, RYR2, FAAH2, TDRD1, VDAC2, NID2, COL3A1, HORMAD2, ALG13, GCOM1, SLCO1C1, TTI1, ARID1B, C11orf58, STK39, API5, GOLGA7, RAG1, CNOT6, PARP12, ZNF530, WDPCP, FZD10, DNAJC24, PAK6, SRPRA, CACNA1I, CYYR1, TM2D2, ABRAXAS2, QRSL1, IRAG2, RNF115, UBE2E2, QRICH1, CNTN4, ZNF25, KLHL14, ZEB2, ACAP2, SLIT3, HAPSTR1, RNF44, MSR1, OSBPL11, ITPRID2, FHIP1B, SLC32A1, WAC, PCDHA11, ZNF266, LMO3, ZNF506, FNIP1, TRIR, PLGLB1, KICS2, CNN1, MAGI3, TMX1, GOLGA8A, ITFG1, CYP1A2, MRS2, VSIG10L, FSIP1, GABRA1, HAS3, ZC3H13, BAK1, CYP4V2, SLFN5, HRNR, FNDC3B, ACVR2A, DERL2, MMD, RNF11, MED26, IQCJ, APOL1, OXR1, TMEM25, CMPK1, RORB, NRAS, HMBOX1, C2orf69, BARX2, KALRN, PPHLN1, STIM1, ZNF776, COQ10B, ADH1B, UBE2Q2, CHRM2, PCDHA13, PWP1, SLC17A1, RNF212, HERC2, EIF4G3, PATJ, RBM47, TBC1D22B, TBL1XR1, ZNF454, SLC2A3, ABAT, MYO15A, PCLO, ADAM22, DYNLT3, DENND5B, ACTR1B, LYST, DCDC2, PGGT1B, DIDO1, MRPL24, UROD, ZNF658, WDR45, DTWD2, KLF3, SETD5, MAEL, TTC27, RPGR, DMXL1, POU2F1, YIPF4, ZBED11, RASSF7, C18orf54, ABHD15, IDI2, ECT2L, OPHN1, ANK3, NR4A2, ATP1B1, MTMR12, SNRK, FAM50B, JAZF1, CDK5RAP2, TMEM202, NADK2, ZNF655, PRR11, KDM1B, FNIP2, PHKA1, MYD88, MCMBP, TNIK, MTMR9, RNF149, MED8, TENT2, FKBP7, DNAJC2, TENM2, CPAP, PPCS, EBF2, MEIOC, ZSWIM6, ESCO1, SPRYD4, RECK, NDUFB5, SNTB1, BLOC1S6, RPAP3, DCLRE1C, MIER3, RGMA, PTPMT1, NPAP1, LHX8, PAX9, KLF9, GOLGA3, ICE2, ZNF451, MYO3A, ZNF224, GFM1, ZNF230, CNNM4, PCOLCE2, DUS2, TRAK1, CPD, C17orf58, USP48, FAT4, ANKRD45, UFL1, SNX20, ADAM18, ETFA, KLF4, SELENOT, CEP55, PRR23E, REEP3, USP24, ESYT3, EPC2, PEX11B, NCOA3, C5orf22, GLDC, ARMCX5, ORC5, RRM1, LRP1B, CYBB, PRPF38A, CLK3, IMPG1, IKZF4, KCNMA1, CDC40, DYNC1I2, RPS6KA1, MXD3, TCF21, KCNJ13, ZNF197, HAND2, AFF4, FAM13C, CYB5D2, MARK4, RAB5B, PTP4A1, LRTOMT, TPD52L2, SLC44A3, PRR15, TCEA1, ZNF586, WDFY3, ZBTB40, GPR180, CLSTN1, HNMT, ZNF709, THAP5, PPP2R5C, GLIPR1, HIVEP1, ANO4, TUBGCP4, PPA1, RPS6KA4, TMEM267, CYB5R4, MYO1F, TMEM68, MMP23B, IQCH, AURKA, LEFTY1, PAFAH1B1, GATA6, WFDC1, NSD1, NFKB1, PSMA1, AIMP2, FRY, HSPA8, NKAIN3, STBD1, CHRNA7, ZFAND4, TCP11, SLC16A9, SPAG16, ACTC1, GGPS1, AZIN1, PTPRJ, WASL, CLEC12B, LPCAT2, GALNT7, PCDHA4, CYB5B, SPATS2, CUL3, SLC25A45, MYH11, TNS1, DMRT1, E2F6, CNIH1, DDX3Y, SPAG1, TPM1, SAR1B, TRAF3, SMIM3, SMARCC2, TXNDC12, MAP3K2, CHRFAM7A, INTS9, COIL, RALGAPB, COL1A2, ZNF367, ADRA1A, CABS1, ZNF595, UQCRB, GAA, SERPINA10, NR3C2, HOXD8, SLCO3A1, GHR, MBOAT2, MYEF2, EMB, PDE10A, S100PBP, RBM34, MTRR, DNAJC5B, SH3D19, NELL2, SYT6, IQCK, TIMM9, MTUS1, ATG3, ECT2, HAS2, AGO3, DRD1, LAMP2, CNTLN, SLC12A2, EIF2S1, MUC1, DCDC1, DUSP2, ARID4A, SLITRK3, MYO5A, CXCL11, TPD52L3, CD53, PCSK2, PPP4R3A, NUDT12, ACBD5, PLEKHA1, ATP7A, OBSCN, SNURF, KLHL7, NME7, PARP8, C8A, PIGF, PRDM4, GRAMD1C, YWHAZ, BCCIP, INTS6, NOTCH4, MTARC1, PDE8A, ARHGEF3, HSD17B7, SERTAD3, OTUD6B, SLC25A24, UQCC6, MET, MPDZ, NANS, PTPDC1, SYT4, ARHGAP36, PEX10, PRMT8, CALB2, PPIC, GARIN1B, MYO1D, ADGRL3, TET2, TOPORS, ZNF430, HSPA12B, ZNF674, MCOLN2, SMAD9, MICA, RPS6KB1, C6orf62, ADPRS, PRDM15, FLG, DAG1, PHTF1, AHI1, GOLGA6L9, KCTD18, LMBR1L, TRAM1, PPIH, PDCD6IP, SFTPB, TOB2, CMKLR1, LGALSL, HOXA11, LEFTY2, UBE2Z, GFOD1, XKR9, BTG3, CLCA2, ZSCAN26, PCDHA2, ANKUB1, PRKCE, CHSY3, FERMT2, GDF11, CT55, FASTKD3, MYO9A, UBR1, CSPP1, LRRC20, SLF1, ZNF512, LMNB1, HMGN3, C1QTNF7, STYK1, AGTPBP1, TEDC2, RGMB, ARMC2, STX16, PRKACB, GOLGA8B, DNAAF9, ITK, ALDH3A2, AUNIP, STK33, NSUN6, SPTLC3, LDB2, CXCR2, KITLG, FKBP9, FUNDC2, SIRT5, SOCS5, MS4A2, CNEP1R1, CNTNAP5, PALLD, HOOK1, CKMT1B, ZMYND11, PITPNM2, ASAH1, THRSP, ALDH1A3, CKS1B, CATSPER2, ORC4, TOX3, MFF, LYPD6, VSTM2A, ARL6IP6, EIF2AK4, SZT2, TMEM229A, CFAP43, GRAMD2B, ZNF226, POFUT1, GPR137C, SPOP, TCAF2, PSMA8, YY1, CTCFL, NHLH2, DCTN4, GANC, KPNA3, CCSER2, VAV3, EIF2B5, GPR6, STAT5B, PCDH19, CPEB3, ARMC1, TMEM65, ZNF516, BCL11B, PCSK6, WDR72, B4GALT3, RRAGD, CELF2, NTN4, NOX4, RNF6, UNC13B, ARID5B, CROT, CEP70, TRIM62, RASGEF1B, EXOSC7, PRSS16, DACH1, RANBP17, GMCL1, ZNF879, EIF4E1B, HHIP, ACSM2A, NEK7, DRAM1, XAF1, IHO1, ANO3, CSE1L, DSC1, PIK3AP1, GOLT1B, CACNA1E, SNRPN, SYMPK, MSANTD4, LUC7L2, CHD2, PLPP3, TNKS2, ADIPOR1, PPM1L, UBE3D, TTC7B, SOCS6, CCDC197, BCO2, ACSS2, LRRC66, ZBTB11, GRHL1, BCL2L15, KBTBD8, PTPN12, PLSCR5, CNOT8, GRM7, MYOZ2, SLC27A2, E2F7, ANKRD11, SLC16A10, TRIM9, DPP8, SENP2, TAFA1, SLC39A12, PTCHD1, FBN1, C7orf25, WNT2, SCAF11, SLC25A13, SETD9, RSF1, RWDD4, MPC1, ASF1B, GLIPR2, NAAA, RIC1, MRM3, COL4A5, TET3, CXCL14, NEFL, QTMAN, GRIA1, HERPUD2, HIPK1, FBXW7, DIP2C, PUM2, PRRC2C, BPHL, TAF8, RTKN2, SUCLA2, RGS17, GRM5, ZNF706, RBPMS2, ZNF572, NELFCD, OSTM1, EFCAB5, LPP, XPO7, RAD21, CD36, DSTYK, CHST1, IPO4, RBM42, SMARCA2, PDCD2, MAP2K7, CALHM4, CHKA, MINAR1, ATPAF2, NKTR, SCN3A, SFTPA1, WBP2NL, ITGB3BP, KLHL18, CDC6, NLRP3, LVRN, CYP3A43, HACD3, USP9Y, GDAP2, FEM1C, ADGRB3, ZNRF3, SLC39A8, TMEM131L, RELA, NDUFAF3, SYTL5, HERC3, AMER2, TMEM123, PGAM4, PLAG1, CASD1, SP140, POGZ, THEMIS, BICRAL, CHRNA1, SAPCD1, PLEKHF2, HTRA3, SUMO1, HCFC2, DCAF6, CHCHD10, COG3, CA12
